Source: Rummagene, which extracts columns of genes from supplementary tables. Genes are given as human symbols even where the study used another organism, and not in the table's order.

Genes (8): DTX3, MAPT, FOLH1, GAL3ST2, CSF3, NAT16, GRIN1, CHPF
Column: mmr-14-03-2045.nxml--Ensembl_ID
Caption: 172 nodes. The top 10 highest degree nodes are demonstrated in Tables III and **IV**  Top 10 mRNA nodes with the highest degreeGRIN1C21orf67NAT16CSF3FOLH1MAPTCHPFDTX3RASL10BGAL3ST2

Genes (9): GRIN1, GAL3ST2, NAT16, CHPF, FOLH1, MAPT, RASL10B, DTX3, CSF3
Column: mmr-14-03-2045.nxml--Name
Caption: 172 nodes. The top 10 highest degree nodes are demonstrated in Tables III and **IV**  Top 10 mRNA nodes with the highest degreeGRIN1C21orf67NAT16CSF3FOLH1MAPTCHPFDTX3RASL10BGAL3ST2

Paper: PMC4991739
